Paper: PMC11017567 (part 1 of 3)
Source: Rummagene, which extracts columns of genes from supplementary tables. Genes are given as human symbols even where the study used another organism, and not in the table's order.

Column: 13293_2024_607_MOESM4_ESM.xlsx-DLBC-gene
Genes (2130): AASDHPPT, ABCA10, ABCB8, ABCC9, ABCD4, ABHD12, ABI2, ABL1, ABRAXAS1, ABT1, ACAA1, ACACA, ACADS, ACAP2, ACER2, ACLY, ACOT7, ACP2, ACSF2, ACTN4, ACTR1A, ACTR3C, ACVRL1, ADAT3, ADCY10, ADI1, ADISSP, ADNP, ADSS2, AEBP2, AFDN, AFF4, AGAP3, AGAP5, AGFG1, AGGF1, AGL, AGO1, AGO3, AGPAT2, AGTRAP, AHCTF1, AIF1, AIFM2, AIP, AIRIM, AK8, AKAP1, AKIRIN1, AKR1A1, AKR1B1, ALDH16A1, ALDOA, ALG10B, ALG13, ALG5, ALKBH5, ALKBH7, ALMS1, ALPK3, ALS2, AMDHD2, AMER1, AMIGO1, AMIGO3, AMMECR1L, ANAPC1, ANGEL2, ANKH, ANKHD1, ANKIB1, ANKRD13C, ANKRD17, ANKRD2, ANKRD26, ANKRD27, ANKRD39, ANKRD40, ANKRD42, ANLN, ANO1, ANO8, ANTKMT, ANXA11, ANXA2, AP1G1, AP2B1, AP2S1, AP3M1, AP5M1, APAF1, APC, APCDD1L, API5, APOC1, APOE, APOOL, APPBP2, APPL1, APRT, AQR, AR, ARB2A, ARCN1, AREL1, ARFGAP1, ARFGAP2, ARFGEF1, ARFGEF2, ARFRP1, ARHGAP1, ARHGAP23, ARHGAP27, ARHGAP5, ARHGEF12, ARHGEF17, ARHGEF7, ARHGEF9, ARID1A, ARID1B, ARL13B, ARL6IP4, ARMC3, ARMCX3, ARNT, ARPC4, ARRB1, ARSA, ASAP1, ASB6, ASH1L, ASL, ASXL1, ATAD5, ATE1, ATF1, ATF2, ATF7, ATG101, ATG2B, ATG4B, ATG7, ATL2, ATM, ATOSA, ATOX1, ATP10D, ATP11B, ATP1A4, ATP2A2, ATP2C1, ATP5F1D, ATP5F1E, ATP5MK, ATP6AP1, ATP6V0A2, ATP6V0B, ATP6V0C, ATP6V1D, ATP6V1E1, ATP6V1F, ATP6V1H, ATP7A, ATP8A1, ATR, ATRN, ATXN1L, ATXN2, ATXN2L, ATXN7, ATXN7L3B, AURKC, AVPI1, AVPR1A, AXIN2, B2M, B3GNT9, B9D2, BABAM1, BACC1, BAG1, BARD1, BATF, BAX, BBOF1, BBS1, BBS10, BBX, BCAP31, BCKDK, BCL9, BCLAF3, BDH2, BICD1, BICRAL, BIRC2, BIRC6, BIRC7, BLOC1S1, BLTP1, BLTP2, BLVRA, BLVRB, BLZF1, BMP8B, BNIP1, BOD1L1, BPTF, BRCC3, BRD10, BRD4, BRF2, BRI3, BRINP3, BRIP1, BRMS1, BRMS1L, BROX, BRPF3, BRWD1, BRWD3, BST1, BTBD10, BTBD18, BTBD7, BTRC, BUD31, C11orf65, C14orf119, C19orf25, C1QA, C1orf122, C1orf198, C1orf54, C2CD3, C2CD5, C2orf69, C5orf24, C8A, C8G, C9orf72, CA5B, CABLES2, CACNA1C, CACNA2D1, CALR, CAPG, CAPN7, CAPRIN1, CARD9, CARF, CARNMT1, CASC3, CASD1, CASP2, CASP8, CASP8AP2, CASTOR2, CBFA2T2, CBL, CBLL1, CBR3, CBX1, CCDC117, CCDC12, CCDC124, CCDC134, CCDC159, CCDC171, CCDC18, CCDC39, CCDC61, CCDC82, CCDC88C, CCDC91, CCL15, CCL28, CCNE2, CCNK, CCNT2, CCNYL1, CCP110, CD14, CD22, CD2AP, CD300LF, CD63, CD68, CD81, CDC23, CDC27, CDC34, CDC7, CDC73, CDH6, CDIN1, CDIPT, CDK12, CDK13, CDK17, CDK5, CDKL5, CDON, CDPF1, CDR2, CEACAM4, CEBPA, CELF1, CELF6, CELSR1, CELSR2, CENPI, CENPL, CEP104, CEP120, CEP170, CEP192, CEP290, CEP295, CEP350, CEP44, CEP57, CEP85, CEP85L, CEP95, CEP97, CERT1, CFAP418, CFAP97, CFD, CHAD, CHCHD1, CHCHD2, CHCHD5, CHD6, CHD7, CHD8, CHD9, CHERP, CHIC1, CHKB, CHM, CHMP2A, CHMP4A, CHMP6, CHORDC1, CHSY1, CIAO2B, CIB1, CIMAP1B, CIMIP2A, CINP, CIRSR, CISD3, CIT, CITED4, CKAP5, CKLF, CLASP1, CLASP2, CLCN3, CLCN6, CLEC2B, CLIC1, CLINT1, CLTA, CLTRN, CMC2, CMKLR1, CNN3, CNOT4, CNOT6, CNR2, CNST, CNTN4, CNTRL, COA3, COG1, COG5, COG6, COIL, COL25A1, COMMD4, COMMD7, COMMD9, COPA, COPB1, COPE, COPS9, COQ4, COQ8B, COX14, COX4I1, COX5B, COX7A2, COX8A, CPEB2, CPLANE1, CPNE9, CPSF7, CREBBP, CREBZF, CREG1, CRKL, CRLF3, CRY2, CRYBG3, CSNK1G3, CST3, CSTF2T, CSTF3, CTAGE1, CTNND1, CTR9, CTSB, CTSD, CTSH, CTSZ, CUEDC2, CUL4B, CUL5, CWC22, CWF19L1, CYB561D2, CYBA, CYBC1, CYP4F22, CZIB, DAAM2, DAB1, DACT1, DAG1, DBF4B, DBNL, DBT, DCAF1, DCAF10, DCAF17, DCAF5, DCAKD, DCDC1, DCHS1, DCUN1D1, DCXR, DDRGK1, DDX17, DDX3X, DDX3Y, DDX41, DDX42, DDX59, DDX6, DENND11, DENND4B, DESI2, DGCR6L, DHFR, DHPS, DHRS4, DHRS4L2, DHTKD1, DHX35, DIABLO, DIAPH1, DIDO1, DIMT1, DIP2A, DISP1, DISP2, DLG1, DLG5, DMAC2, DMD, DMTF1, DMXL1, DNAAF10, DNAH1, DNAH10, DNAJB12, DNAJB4, DNAJC10, DNAJC14, DNAJC16, DNAJC17, DNAJC21, DNAJC8, DNASE2, DNMT1, DNTTIP1, DOCK11, DOCK2, DOCK8, DOCK9, DOHH, DOK6, DOP1A, DPY19L3, DROSHA, DSG4, DTYMK, DUSP23, DYNC2H1, DYNLL2, DYNLT3, DYRK1A, E2F3, E2F7, EBF2, EBP, EBPL, ECHS1, ECI1, EDA2R, EDEM3, EDF1, EDIL3, EDN1, EDRF1, EEIG2, EFCAB14, EFCAB7, EFHD2, EFNB2, EFR3A, EGFL7, EGFR, EGLN2, EHBP1, EHD3, EHMT1, EIF1AX, EIF1AY, EIF2B4, EIF2S3, EIF3G, EIF3K, EIF4A1, EIF4E2, EIF4EBP1, EIF4EBP3, EIF4G3, EIPR1, ELF1, ELF2, ELK1, ELK4, ELOB, ELOVL2, ELOVL5, ELP1, EMC1, EMC10, EMC3, EMC7, EMG1, EMILIN3, EMSY, ENDOU, ENTPD5, EP300, EP400, EPB41, EPB41L2, EPC1, EPC2, EPHX1, EPM2AIP1, EPOP, ERBIN, ERCC4, ERCC6, ERGIC1, ERMP1, ETFB, ETS1, EVA1B, EVI5, EXOC4, EXOC5, EXOC6B, EXOSC1, EXOSC10, EXOSC4, EXOSC9, EXTL2, EYA3, FAAP20, FAF2, FAM111B, FAM114A1, FAM120A, FAM135A, FAM13B, FAM13C, FAM149B1, FAM161B, FAM168B, FAM174C, FAM193A, FAM20B, FAM217B, FAM222B, FAM32A, FAM76B, FANCF, FANCM, FAT1, FAT4, FBH1, FBL, FBXL15, FBXL20, FBXL8, FBXO21, FBXO3, FBXO30, FBXO34, FBXO38, FBXW11, FBXW2, FBXW5, FBXW8, FCHSD2, FDX1, FDX2, FEM1C, FGD1, FHL3, FHOD3, FICD, FILIP1, FIS1, FKBP8, FKTN, FMR1, FNBP1L, FNBP4, FNDC8, FNIP1, FOLR3, FOXJ3, FOXN3, FOXO1, FOXP2, FOXRED2, FPGS, FRMD8, FRS2, FRYL, FTH1, FTL, FTO, FUBP1, FUBP3, FUOM, FZD8, G2E3, GABPA, GABRR2, GADD45G, GADD45GIP1, GALK1, GALNT3, GAPVD1, GARIN1A, GARRE1, GATAD2A, GATAD2B, GCDH, GDAP2, GEMIN5, GFPT1, GFUS, GGNBP2, GHSR, GID4, GIGYF2, GINS4, GIT2, GK5, GLIPR2, GLYR1, GMFB, GMFG, GMPPA, GMPR, GNA11, GNPDA2, GNPTG, GNRHR, GOLGA2, GOLGA5, GOPC, GORAB, GPATCH2, GPATCH3, GPATCH8, GPHRB, GPR137C, GPR173, GPR34, GPR75, GPR82, GPR87, GPX1, GPX4, GREB1L, GSDMD, GSS, GSTCD, GSTM4, GSTO1, GTF2A1, GTF2B, GTF3C3, GTPBP8, GUK1, GUSB, GXYLT1, GZF1, GZMB, GZMH, H1-4, H2AC14, H2AJ, H3-5, H3C11, H3C2, H3C7, H4C11, H4C3, HACD2, HACE1, HAS3, HAUS3, HDAC10, HDDC3, HDHD3, HEATR1, HEATR4, HEATR5A, HEATR5B, HEBP1, HECTD1, HECTD4, HELZ, HERC2, HERC3, HERC4, HEXA, HEXB, HGSNAT, HIC2, HIGD2A, HINT3, HIP1, HIPK3, HLA-A, HMGCL, HNRNPH3, HNRNPK, HNRNPUL1, HOMER1, HOXC6, HP1BP3, HRCT1, HS2ST1, HSD17B14, HSD3B7, HSF2, HSPA13, HSPA4L, HUWE1, HYCC1, IFI27L2, IFI30, IFNLR1, IFT122, IFT140, IFT172, IFT54, IFT56, IFT70A, IFT80, IFT81, IGIP, IL18, IL18BP, IL32, IMP3, IMPA1, IMPG2, ING3, INIP, INPP5K, INSM1, INSRR, INTS2, INTS7, INTS8, INVS, IPMK, IPO7, IPO8, IQGAP3, IRF3, IRS1, IRX2, ITLN1, ITPA, ITPKC, ITPR3, ITPRID2, ITSN2, JAGN1, JMJD1C, JMJD4, JMJD7-PLA2G4B, JOSD2, JRKL, KANSL1, KARS1, KAT2B, KAT6A, KAT6B, KAT7, KATNIP, KBTBD7, KCND1, KCNK6, KCNQ5, KCNT2, KCNV2, KCTD16, KCTD17, KCTD18, KCTD20, KCTD21, KCTD7, KDM1B, KDM3B, KDM4A, KDM4B, KDM4C, KDM5C, KDM5D, KDM6A, KDM6B, KHDC4, KHSRP, KIAA0586, KIAA1143, KIAA1191, KICS2, KIF16B, KIF18A, KIF20A, KIF24, KIF4B, KIRREL1, KITLG, KLC2, KLF10, KLHDC1, KLHDC3, KLHDC4, KLHDC8B, KLHL11, KLHL12, KLHL15, KLHL20, KLHL3, KLHL32, KLHL38, KLHL4, KMT2A, KMT2C, KMT2E, KPNA6, KPTN, KRIT1, LAMTOR2, LAMTOR4, LAMTOR5, LANCL1, LARP1, LARP4B, LASP1, LCE3A, LDHD, LEMD3, LEPROTL1, LGALS2, LILRB4, LIME1, LIN9, LLGL1, LMAN2, LMBR1, LMBRD2, LMO7, LNPK, LPAR5, LPGAT1, LRBA, LRCH3, LRIF1, LRMDA, LRP11, LRP2BP, LRPAP1, LRRC28, LRRC40, LRRC8A, LSM1, LSM14A, LSM14B, LSM5, LST1, LTB4R2, LTN1, LY6H, LYPLA2, LYRM4, LYRM7, LYSMD3, MAD2L2, MAGEE1, MAGI1, MAGI2, MAML1, MAN1A2, MAP3K1, MAP3K4, MAP4K3, MAP4K5, MAPK1IP1L, MARCHF2, MARCHF8, MARK2, MARS2, MATCAP2, MAU2, MBD1, MBLAC2, MBNL2, MBNL3, MBTD1, MCAT, MCC, MCCC2, MCM8, MDC1, MDH2, MDM4, MDP1, MED1, MED12, MED13, MED13L, MED14, MED16, MED17, MED23, MEN1, MESD, METTL1, METTL26, MEX3D, MFAP3L, MFN1, MFN2, MFSD12, MGAT2, MIA3, MICAL3, MIDEAS, MIER1, MIER3, MIS18BP1, MLLT10, MLST8, MMP21, MMP25, MMS22L, MNT, MOAP1, MOB2, MON2, MORC2, MORF4L2, MPDU1, MPDZ, MPND, MPRIP, MRPL11, MRPL12, MRPL14, MRPL23, MRPL27, MRPL28, MRPL38, MRPL41, MRPL46, MRPL51, MRPL52, MRPL54, MRPS11, MRPS12, MRPS18A, MRPS25, MRPS34, MRPS5, MRPS7, MS4A1, MS4A14, MSANTD2, MSANTD4, MSH3, MSN, MSRB1, MT1E, MT1X, MTA1, MTBP, MTCL2, MTCL3, MTFP1, MTG1, MTMR4, MTNAP1, MTOR, MTR, MTRR, MTSS2, MTX1, MTX3, MYCBP2, MYDGF, MYH10, MYL12B, MYL6, MYL6B, MYLK, MYO1B, MYO9A, MYORG, NAA30, NAA40, NAGLU, NAGPA, NAPA, NAPB, NARS2, NAT14, NAV1, NBEA, NBPF14, NBPF15, NBPF9, NCAPD3, NCAPH2, NCKAP1, NCLN, NCOA3, NCOA5, NCOA6, NCOA7, NCOR2, NDE1, NDP, NDUFA11, NDUFA13, NDUFA2, NDUFA3, NDUFA6, NDUFA9, NDUFAF1, NDUFB7, NDUFB8, NDUFB9, NDUFS3, NDUFS7, NEDD1, NEK1, NEK4, NEK9, NEMP1, NEO1, NETO2, NF1, NFAT5, NFATC2, NFKB1, NFKBIB, NFKBIE, NFKBIL1, NFX1, NFXL1, NFYA, NICOL1, NID1, NINJ1, NIPBL, NIPSNAP3B, NKG7, NKTR, NLGN3, NLGN4Y, NNT, NOC4L, NOP10, NOP53, NOSIP, NPAT, NPC2, NPEPPS, NPHP3, NPR2, NPSR1, NQO1, NR1H2, NR1H3, NR2C2, NR3C1, NSD1, NSD2, NT5C, NT5DC1, NTHL1, NTMT1, NUBP2, NUCB1, NUDT16, NUFIP2, NUMA1, NUMB, NUP153, NUP160, NUP188, NUP214, NUPR1, OAZ1, OAZ2, ODR4, OFD1, OGFOD3, OGFR, OMG, OR1J4, OR1Q1, OR2A1, OR2C1, ORC3, ORM1, ORM2, OSBP, OSBPL11, OSBPL8, OSBPL9, OSGIN1, OTUB1, OTUD3, OTUD6B, OVCA2, P2RY12, P4HB, PABIR3, PABPC3, PABPC4L, PACS1, PALB2, PAN2, PARD6B, PARG, PARL, PATL1, PBRM1, PBX2, PCBP3, PCDHB4, PCDHB8, PCDHGA1, PCDHGA10, PCDHGA11, PCDHGA12, PCDHGA2, PCDHGA3, PCDHGA6, PCDHGA9, PCDHGB1, PCDHGB2, PCDHGB3, PCDHGB4, PCDHGB5, PCDHGB6, PCDHGB7, PCF11, PCK2, PCNP, PCNT, PCNX4, PCP4L1, PCYOX1, PDCD7, PDE3A, PDF, PDPK1, PDS5A, PDS5B, PDXDC1, PDZD7, PEAK1, PEDS1, PER2, PEX1, PEX3, PFAS, PFDN5, PFN1, PGAP1, PGP, PHACTR1, PHC3, PHF12, PHF2, PHF20, PHF21A, PHF3, PHF6, PHF8, PHLPP2, PHTF2, PI4KA, PIAS3, PIBF1, PICK1, PIGK, PIGQ, PIGW, PIH1D1, PIK3C2A, PIK3C2B, PIK3R4, PIKFYVE, PIN1, PIP4K2A, PIP4K2B, PIP5K1A, PIWIL2, PJA2, PKD1, PKD2L1, PKM, PKN2, PLA2R1, PLAAT4, PLAGL2, PLEKHA3, PLEKHJ1, PLSCR4, PM20D2, PMS1, PNISR, PNKP, PNN, PNPLA8, POC5, PODXL, POFUT1, POFUT2, POGK, POGLUT3, POGZ, POLB, POLE4, POLR1A, POLR1B, POLR2A, POLR2E, POLR2H, POM121, POM121C, POMP, POP4, POP5, PPA2, PPARD, PPAT, PPCDC, PPFIA1, PPFIBP1, PPIF, PPIL4, PPIP5K2, PPM1D, PPM1G, PPME1, PPP1R13B, PPP1R13L, PPP1R15B, PPP1R3D, PPP2R5E, PPP4R3A, PPP6C, PPP6R2, PPTC7, PPWD1, PRDM2, PRDM4, PRDM5, PRDX1, PREB, PRELID1, PRICKLE1, PRIM2, PRIMPOL, PRKAB2, PRKAR1A, PRKAR2A, PRKD3, PRKG1, PRMT3, PRMT6, PRPF31, PRR11, PRR14L, PRRC1, PRRC2A, PRRC2B, PRRC2C, PSAP, PSIP1, PSMA2, PSMA3, PSMA4, PSMA5, PSMA7, PSMB10, PSMB3, PSMB4, PSMB6, PSMB8, PSMB9, PSMC5, PSMD10, PSMD13, PSMD7, PSMD8, PSMD9, PSME1, PSME2, PTAR1, PTCH1, PTCRA, PTER, PTGDS, PTGES2, PTK2, PTMS, PTPA, PTPN11, PTPN21, PTPN23, PTRH1, PTRH2, PUM1, PUS10, PUS7, PUS7L, PWWP2A, PWWP2B, PXK, PYCARD, QDPR, QSER1, QTRT2, R3HCC1, R3HDM1, R3HDM2, RAB13, RAB20, RAB22A, RAB23, RAB24, RAB2B, RAB32, RAB33B, RAB3A, RAB3GAP1, RAB41, RAB5B, RAB5IF, RAB8B, RAB9B, RABGAP1, RABL2B, RAC1, RAD17, RAD23B, RAD50, RAD52, RAD54B, RAI1, RALGAPA1, RALGAPA2, RALGAPB, RALGPS2, RANBP10, RANBP2, RANBP6, RANBP9, RANGAP1, RAPGEF5, RASA1, RASSF4, RB1CC1, RBBP5, RBBP6, RBFOX2, RBL1, RBL2, RBM12, RBM12B, RBM14, RBM15B, RBM26, RBM27, RBM39, RBM4B, RBMXL1, RBPJ, RBX1, RC3H1, RCOR1, RCOR3, RDH11, RDH13, REEP4, RELB, RENBP, RER1, RERE, RETSAT, REV3L, REX1BD, RFC1, RFX1, RFXAP, RGPD4, RGS17, RHBDD3, RHOT1, RIC1, RILP, RILPL2, RIMOC1, RING1, RLIM, RMI1, RMND5A, RNASEH1, RNASEK, RNF126, RNF169, RNF170, RNF181, RNF2, RNF20, RNF38, RNF4, RNF40, RNF41, RNF44, RNF6, RNPC3, RO60, ROCK1, ROCK2, RPGR, RPGRIP1L, RPL13A, RPRD2, RPS11, RPS19BP1, RPS27A, RPS29, RPS4Y1, RPS6KA3, RPS6KB1, RPSA, RPSA2, RRAS, RRN3, RRP36, RRP7A, RSBN1, RSF1, RSRC1, RTCB, RUFY2, RUNDC1, RUVBL2, S100A13, S100A16, S100A6, S100A9, SACK1G, SAMD4B, SAP130, SARNP, SARS2, SASS6, SAT1, SAT2, SAXO6, SBF2, SCAF11, SCAF4, SCAF8, SCAI, SCLT1, SCMH1, SCML2, SCO2, SCRN3, SDHB, SDSL, SEC16A, SEC23A, SEC31A, SECISBP2L, SELENOS, SELENOW, SEMA3G, SEMA5A, SEMA6D, SENP1, SENP6, SENP7, SEPTIN6, SERF2, SERINC4, SERPINB4, SERPINB6, SERTAD4, SETD2, SETD5, SETX, SH3D19, SH3KBP1, SH3RF1, SHANK3, SHE, SHPRH, SHROOM4, SIK2, SIN3B, SIPA1L3, SIRT1, SKIC3, SKP1, SLAIN2, SLC10A7, SLC12A2, SLC15A2, SLC16A7, SLC22A2, SLC23A2, SLC25A11, SLC25A26, SLC25A51, SLC26A1, SLC26A2, SLC27A5, SLC29A3, SLC2A10, SLC2A8, SLC35D1, SLC35D4, SLC35E1, SLC35E2B, SLC35F2, SLC35F5, SLC38A1, SLC39A3, SLC49A3, SLC5A4, SLC60A2, SLC68A1, SLC6A16, SLC71A2, SLC7A6, SLC9A6, SLCO2A1, SLIT2, SLIT3, SLX4, SMAD3, SMAD5, SMAD9, SMC1A, SMC2, SMC4, SMC5, SMG1, SMG7, SMG8, SMIM12, SMIM7, SNF8, SNRNP200, SNRPC, SNRPD2, SNUPN, SNX19, SNX21, SNX25, SOCS4, SOCS6, SOS2, SOX15, SOX30, SP1, SP2, SP3, SPAG1, SPAG7, SPAG9, SPATA1, SPATA25, SPATA2L, SPECC1L, SPEN, SPIDR, SPIN1, SPIN4, SPNS1, SPOP, SPOPL, SPRTN, SPRY2, SPTY2D1, SQSTM1, SRCAP, SRD5A3, SRP14, SRRM2, SRSF1, SRSF6, SS18L1, SSH1, SSH2, SSNA1, ST6GAL2, STAG1, STAG2, STAM2, STAP2, STAU1, STAU2, STIL, STK16, STK26, STK36, STK4, STOML1, STRADB, STRBP, STRN3, STS, STT3A, STUB1, STX16, STX17, STX18, STXBP1, STXBP2, STXBP4, STXBP5, SUCO, SUDS3, SUGP2, SULT1A1, SULT1C4, SUN1, SURF1, SUZ12, SVIL, SYCE1L, SYNE1, SYNGAP1, SYNJ2, SYVN1, SZT2, TAB3, TACO1, TAF1, TAF1L, TAF4, TAF4B, TALDO1, TAOK2, TAOK3, TARBP2, TAS2R14, TAS2R42, TASOR, TASOR2, TBC1D10A, TBC1D5, TBC1D9B, TBCEL, TBCK, TBP, TBX18, TBXAS1, TCAF1, TCEANC, TCERG1, TCFL5, TCIRG1, TCN2, TDP2, TECTA, TEDC1, TEK, TEN1, TENT4A, TESC, TESK2, TET3, TEX261, TFB2M, TFPT, TGFBRAP1, THAP2, THAP3, THAP7, THAP9, THOC2, THOC5, THRAP3, THUMPD1, TIA1, TIMM13, TIMM17B, TIMM50, TIPE2, TIRAP, TJP1, TLN1, TLR10, TLR6, TM9SF4, TMC7, TMED1, TMED3, TMED4, TMED7, TMEFF1, TMEM101, TMEM106B, TMEM123, TMEM131, TMEM131L, TMEM141, TMEM147, TMEM160, TMEM167A, TMEM168, TMEM176A, TMEM176B, TMEM184C, TMEM203, TMEM205, TMEM208, TMEM212, TMEM219, TMEM234, TMEM245, TMEM263, TMEM267, TMEM38A, TMEM39A, TMEM41A, TMEM43, TMEM53, TMEM59, TMEM64, TMEM65, TMEM91, TMF1, TMSB10, TMSB15B, TMSB4Y, TMTC3, TMTC4, TMUB1, TNFRSF14, TNFRSF18, TNFSF12-TNFSF13, TNPO1, TNPO2, TNRC18, TNRC6A, TNRC6B, TOB2, TOGARAM1, TOM1, TOMM22, TOMM6, TOMM7, TOP1, TOP2A, TOP2B, TOPBP1, TOPORS, TOR1AIP2, TPI1, TRAF2, TRAF6, TRAK1, TRAK2, TRAPPC2, TRAPPC2L, TRIM23, TRIM25, TRIM26, TRIM32, TRIM33, TRIM37, TRIM52, TRIM59, TRIM62, TRIM67, TRIM68, TRMT10A, TRMT13, TRMT1L, TRMT2A, TRMU, TRPC6, TRPM7, TRPV1, TRRAP, TRUB1, TSC1, TSC2, TSC22D2, TSFM, TSHZ1, TSPAN12, TSPAN4, TSPO, TSPYL1, TSPYL4, TSSK3, TSSK4, TSTD2, TTC13, TTC14, TTC17, TTC21B, TTC3, TTC33, TTF2, TTI1, TTLL5, TTPAL, TUBGCP3, TUG1, TULP3, TUT4, TUT7, TWF2, TWSG1, TXLNA, TXLNG, TXN, TXN2, TXNDC16, TXNRD2, TYMP, TYROBP, UBA52, UBAC1, UBAP2, UBAP2L, UBD, UBE2F, UBE2O, UBE2S, UBE3B, UBE4B, UBFD1, UBIAD1, UBL5, UBL7, UBN1, UBN2, UBP1, UBQLN1, UBQLN2, UBR3, UBR4, UBR5, UBXN1, UBXN2A, UBXN2B, UBXN4, UCK1, UFL1, UGDH, UGT8, ULBP1, UPF1, UPRT, UQCR11, UQCRC1, UQCRFS1, URB2, URM1, UROD, USF3, USP12, USP16, USP22, USP25, USP28, USP31, USP33, USP34, USP35, USP37, USP42, USP45, USP47, USP51, USP54, USP6, USP6NL, USP7, USP9X, USP9Y, UTP15, UTP25, UTY, UVRAG, VAMP5, VAMP7, VAMP8, VCL, VEPH1, VIRMA, VKORC1L1, VMA12, VOPP1, VPS13D, VPS18, VPS33B, VRK3, VTI1B, WAC, WDFY4, WDR13, WDR18, WDR20, WDR3, WDR31, WDR36, WDR44, WDR45B, WDR47, WDR82, WDR83, WDR88, WDTC1, WEE1, WFDC10B, WIPF2, WIZ, WNK1, WNK3, XPO7, XPR1, XRCC6, XRN2, XYLT1, YEATS2, YIF1B, YIPF1, YIPF5, YJU2, YLPM1, YTHDC1, YTHDC2, YTHDF3, ZBED4, ZBTB11, ZBTB14, ZBTB21, ZBTB33, ZBTB35, ZBTB39, ZBTB41, ZBTB43, ZBTB44, ZC3H11A, ZC3H12D, ZC3H14, ZC3H4, ZC3HAV1, ZCCHC3, ZCCHC4, ZCCHC8, ZCCHC9, ZDBF2, ZDHHC17, ZDHHC23, ZDHHC5, ZEB1, ZFAND2B, ZFAND4, ZFC3H1, ZFP14, ZFP3, ZFP36L1, ZFP90, ZFP91, ZFPM2, ZFR, ZFX, ZFY, ZFYVE19, ZFYVE9, ZKSCAN1, ZKSCAN7, ZKSCAN8, ZMAT1, ZMYM3, ZMYM4, ZMYM5, ZMYND8, ZNF117, ZNF142, ZNF146, ZNF148, ZNF169, ZNF175, ZNF182, ZNF213, ZNF217, ZNF236, ZNF248, ZNF250, ZNF251, ZNF280C, ZNF318, ZNF326, ZNF331, ZNF335, ZNF343, ZNF345, ZNF354A, ZNF367, ZNF37A, ZNF41, ZNF420, ZNF423, ZNF425, ZNF426, ZNF436, ZNF445, ZNF461, ZNF469, ZNF490, ZNF493, ZNF507, ZNF510, ZNF514, ZNF524, ZNF529, ZNF532, ZNF548, ZNF551, ZNF566, ZNF567, ZNF577, ZNF579, ZNF594, ZNF608, ZNF623, ZNF627, ZNF638, ZNF644, ZNF646, ZNF654, ZNF664, ZNF687, ZNF688, ZNF689, ZNF70, ZNF703, ZNF704, ZNF709, ZNF718, ZNF738, ZNF747, ZNF761, ZNF776, ZNF782, ZNF785, ZNF800, ZNF813, ZNF827, ZNF835, ZNF878, ZNF92, ZNHIT6, ZNRD2, ZNRF1, ZRANB1, ZSCAN12, ZSCAN25, ZSCAN30, ZSWIM6, ZXDA, ZXDB, ZYG11B

Column: 13293_2024_607_MOESM4_ESM.xlsx-ESCA-gene
Genes (1469): A4GALT, ABCA1, ABCA13, ABCC1, ABCC11, ABCD3, ABCF2, ABHD18, ABHD4, ACACB, ACBD6, ACHE, ACKR3, ACOT11, ACOT13, ACSM1, ACSM3, ACTL6A, ACYP1, ADAM12, ADAM17, ADAM28, ADAMTS9, ADAT1, ADCY3, ADCY6, ADCYAP1R1, ADD1, ADGRG2, ADGRG6, ADGRL2, ADGRV1, ADSL, ADSS2, AFF1, AFF4, AGA, AGR3, AHCYL2, AHSA1, AIFM3, AIMP2, AJUBA, AK9, AKAP13, AKAP19, AKR1B1, AKR1E2, AKR7A3, AKR7L, ALDH2, ALDH3B1, ALDOC, ALG3, ALG9, ALKAL2, ALX1, ALYREF, AMY2B, AMZ2, ANAPC7, ANLN, ANP32B, ANP32E, ANXA11, ANXA8, ANXA8L1, AP2A2, AP2M1, AP4S1, APEX1, APOBEC2, APOC1, APOC2, APOLD1, APTX, AQP5, ARFIP2, ARHGAP11A, ARHGAP11B, ARHGAP17, ARHGAP26, ARHGEF12, ARL14, ARL6IP6, ARRB1, ARTN, ASF1A, ASF1B, ASPM, ATP1B3, ATP23, ATP4A, ATP4B, ATP6V1E1, ATP6V1E2, ATP7B, ATXN10, AUNIP, AURKB, B3GAT1, B3GNT6, B4GALNT1, BAZ1B, BCAP31, BCAS1, BCKDHB, BCL11B, BCL2L15, BEND6, BEX3, BFSP1, BICD2, BIRC3, BIRC5, BLM, BLMH, BLVRA, BOD1, BOLA1, BOLA3, BPIFB1, BRAT1, BRCA1, BRCA2, BRD7, BTBD3, BTBD9, BTNL8, BTNL9, BUB1B, C10orf90, C11orf87, C12orf56, C14orf180, C16orf89, C1QL3, C1QTNF6, C1orf35, C1orf53, C21orf58, C2CD2L, C5orf34, C6orf58, C6orf89, C7orf25, C9orf43, C9orf78, CA13, CA3, CAB39L, CABLES1, CABYR, CACFD1, CACNA1B, CACNG4, CACYBP, CAGE1, CALCB, CALML4, CALY, CAMSAP2, CAPN13, CAPN5, CAPN6, CAPN8, CAPS, CARMIL3, CAVIN4, CBR1, CBR3, CBX1, CBX2, CBX3, CBY2, CCDC125, CCDC177, CCDC186, CCDC6, CCDC77, CCDC86, CCKBR, CCL14, CCL26, CCNA1, CCNA2, CCNB1, CCNB1IP1, CCNE2, CCNH, CCNQ, CCSAP, CCT3, CCT5, CD164, CDC20, CDC25A, CDC42EP5, CDC45, CDC6, CDC7, CDCA2, CDCA4, CDCA5, CDCA7, CDCA7L, CDH24, CDHR2, CDHR3, CDK1, CDK2, CDK5, CDKN3, CDON, CDPF1, CDT1, CDYL, CELA3A, CELA3B, CELSR1, CENPA, CENPF, CENPH, CENPI, CENPL, CENPM, CENPN, CENPP, CENPU, CENPW, CEP128, CEP19, CEP20, CEP55, CEP85, CETN2, CFAP144, CFAP20, CFC1B, CGB2, CGB7, CHAD, CHAF1A, CHAF1B, CHDH, CHEK2, CHIA, CHP2, CHRNB4, CHST1, CHST14, CIBAR1, CIDEC, CILP2, CIMAP3, CIMIP5, CIP2A, CKAP2, CKAP2L, CKMT2, CKS1B, CKS2, CLDN18, CLDN20, CLDN23, CLEC1A, CLEC3B, CLIP4, CLK4, CLMN, CLPS, CLSPN, CMC2, CMC4, CMPK1, CNIH1, CNIH4, CNPY4, CNTN5, COA1, COA6, COL10A1, COL11A1, COL24A1, COL27A1, COL7A1, COQ2, CPAMD8, CPNE8, CPSF3, CRACR2B, CREG1, CREG2, CRKL, CRTC1, CRY2, CSE1L, CSPG5, CSRNP1, CST1, CSTF2, CTHRC1, CTSC, CTSE, CUX2, CYP19A1, CYP4F11, CYSTM1, DBF4B, DCAF12L1, DDIAS, DDX39A, DDX3X, DDX3Y, DDX49, DEAF1, DEGS1, DELE1, DENND2B, DEPDC1, DEPTOR, DESI2, DGKD, DHODH, DHX9, DIP2B, DKC1, DLGAP3, DLGAP5, DLL3, DLX4, DLX6, DMC1, DMP1, DMRT1, DMRT2, DMRT3, DMXL1, DNAJC22, DNAJC9, DNALI1, DNLZ, DNMT1, DNMT3B, DOK4, DOK7, DONSON, DOP1A, DPF1, DPYSL5, DRG1, DSCAML1, DTD2, DTL, DTX4, DTYMK, DUS4L, DUSP8, DUSP9, DUT, DVL2, DVL3, DYNLT2B, DYNLT4, E2F1, E2F2, E2F7, ECE2, ECHDC2, ECT2, EFCAB11, EFCAB14, EFCAB3, EFCC1, EHD1, EID3, EIF1AY, EIF2AK1, EIF2AK3, EIF2AK4, EIF2S1, EIF3D, EIF4A3, EIF5, ELP1, EME1, EN1, EN2, ENOX2, ENPP6, ENTHD1, ENTPD6, ENTR1, ENTREP1, ENTREP3, EPB41L4A, EPHX1, ERCC6L, ERG28, ERH, ERICH6, ERN1, ERN2, ESAM, ESRRB, EXO1, EXOC3L4, EXOSC2, EZH2, EZR, F12, F2RL3, FA2H, FAAP24, FADS1, FAM107A, FAM117B, FAM163B, FAM169A, FAM174B, FAM193A, FAM234B, FAM3D, FAM89A, FANCA, FANCB, FANCC, FANCD2, FANCE, FANCG, FANCI, FASTK, FBF1, FBN2, FBP2, FBXL13, FBXO43, FBXO45, FCF1, FDPS, FEM1C, FEN1, FGD4, FGD5, FGF19, FHIP1B, FIG4, FIGNL1, FIRRM, FKBP15, FKBP3, FLAD1, FNBP1L, FNIP2, FNTB, FOLR1, FOXE1, FOXL2, FOXL2NB, FOXM1, FOXP1, FOXP4, FOXRED2, FRMD1, FRMD3, FSCN1, FUT4, FXR1, FZD10, FZD2, FZD9, G2E3, G3BP2, G6PD, GABRP, GABRR1, GAK, GAL3ST4, GALNT9, GALR1, GAS2, GAST, GATA6, GATD1, GCLC, GCLM, GCOM1, GCSH, GFOD1, GGCT, GGH, GGT1, GHRL, GINS1, GINS2, GINS3, GINS4, GJA3, GJB7, GKN1, GKN2, GLA, GLE1, GMDS, GMNN, GMPS, GNB1L, GNGT1, GOT2, GPC2, GPD1L, GPI, GPIHBP1, GPR50, GPT, GRAMD2B, GRIA4, GRIK1, GRM5, GSTO1, GSTP1, GTPBP3, GTSE1, GUCA1A, GUCA2B, H2AZ1, H3-5, H3C14, HAP1, HASPIN, HAT1, HAUS1, HAUS2, HAUS4, HAUS7, HAUS8, HAX1, HBA1, HBA2, HBB, HDC, HDIP1, HELLS, HIBCH, HID1, HIGD1A, HJURP, HMCES, HMGB3, HMGCS2, HMGXB4, HMMR, HNRNPA2B1, HNRNPC, HNRNPL, HNRNPM, HNRNPU, HOXA1, HOXA10, HOXB7, HOXC8, HOXD10, HOXD11, HOXD13, HOXD8, HOXD9, HPGD, HPRT1, HPS1, HPSE, HRG, HROB, HS3ST1, HS6ST2, HSD17B2, HSP90AA1, HTATIP2, HYAL3, IAH1, IBSP, IBTK, ICA1, IFT38, IGFALS, IKZF5, IL31RA, IL40, ILF2, INHA, INHBE, INIP, INPP1, INPP5E, INTS2, INTS7, INVS, IP6K3, IPO9, IQCK, IRAK3, ISY1, ITGA9, JMJD1C, JUND, KALRN, KCNA5, KCNA7, KCNC4, KCNJ13, KCNN4, KCNQ1, KCNQ4, KCTD14, KCTD17, KDM5D, KIAA0040, KIAA0232, KIAA0319, KIAA0319L, KIAA0930, KICS2, KIF11, KIF13B, KIF14, KIF18B, KIF20A, KIF22, KIF23, KIF26B, KIF3C, KIF4A, KIF4B, KIFC1, KLC3, KLF2, KLF6, KLHDC7A, KLHL12, KLHL25, KLHL30, KLHL41, KLRG2, KMT5B, KNL1, KNSTRN, KNTC1, KPNA2, KREMEN1, KRT17, KRT31, KRT34, KRT74, KRTAP4-1, KTN1, KYAT1, KYAT3, L3HYPDH, LAGE3, LAMP3, LAS1L, LDLRAD2, LGALS4, LGALS8, LGR4, LHX2, LIG1, LIMK1, LIPF, LMBRD1, LMLN, LMO1, LMTK1, LMX1B, LRCH1, LRFN1, LRP8, LRR1, LRRC26, LRRC31, LRRC66, LRRC8D, LSG1, LSM5, LTB4R, LTB4R2, LURAP1L, LY75, LYSET, LYSMD3, LYVE1, MACIR, MAD2L1, MADCAM1, MAEA, MAGEF1, MAGI1, MAGIX, MAN1B1, MAN2B2, MAN2C1, MAP4K4, MAP6D1, MAPK12, MARCHF10, MARK1, MASTL, MAT2A, MAZ, MBNL2, MC1R, MCM10, MCM2, MCM4, MCM5, MCM6, ME3, MED12L, MED27, MED6, MEGF9, MELK, MELTF, METTL4, MFSD2A, MGAT3, MGAT4A, MGAT5B, MGME1, MGRN1, MIA, MINDY1, MINDY3, MIP, MIS18A, MLIP, MLXIP, MMP11, MMP12, MMP17, MMS22L, MNAT1, MND1, MOB3B, MOBP, MON2, MPC1, MPLKIP, MPP4, MRM1, MRM2, MROH7, MRPL24, MRPL47, MRPL51, MRPL9, MRPS33, MSANTD1, MSANTD2, MSANTD3, MSH6, MSLN, MSRB1, MT1M, MTERF3, MTFR2, MTHFD1, MTX2, MUC1, MUC5B, MUC6, MUCL3, MXD4, MYBL2, MYCL, MYO15B, MYO5B, MYO5C, MYOM1, MYRF, MYRIP, NAA20, NAA30, NAE1, NAV1, NCAPD2, NCAPG2, NCAPH, NCBP1, NCMAP, NDC80, NECAB2, NECTIN1, NEDD8, NEIL3, NEK2, NELFCD, NENF, NETO2, NFIB, NGDN, NHERF2, NHLRC1, NKAIN2, NKAP, NKD2, NKRF, NKX1-2, NKX2-8, NKX6-2, NLGN4Y, NLRP6, NOL11, NONO, NOSTRIN, NOTCH3, NOTCH4, NOTUM, NOX4, NR0B2, NR2C2AP, NR3C2, NSMCE3, NSUN5, NT5M, NTF4, NTMT1, NTMT2, NTPCR, NUCKS1, NUDCD2, NUDT1, NUDT2, NUF2, NUP133, NUP188, NUP205, NUP37, NUP85, NUP93, NUSAP1, NVL, NWD1, NXPH4, NYNRIN, ODC1, ODF2, OGFOD1, OIP5, OLFM4, OR11H4, OR5M11, ORC1, ORC6, OSBPL5, P2RX1, P2RX2, P2RY14, PACC1, PANX2, PAQR8, PARD3B, PARD6B, PARM1, PARP1, PARP2, PBK, PCARE, PCDH1, PCGF2, PCGF3, PCLAF, PCNA, PCSK7, PCYOX1L, PDCL, PDE4C, PDE8A, PDIA2, PDILT, PDK4, PEDS1, PES1, PFDN2, PFN2, PGA3, PGA4, PGA5, PGBD5, PGCKA1, PGD, PGK1, PGPEP1, PHAF1, PHF5A, PHF7, PHLDB3, PIAS1, PIGC, PIGL, PIGR, PIGW, PIGX, PIK3C2A, PIK3R3, PIMREG, PIR, PIWIL4, PKHD1L1, PKMYT1, PLAU, PLEKHA6, PLEKHA7, PLIN1, PLIN5, PLS3, PMS2, PNPLA2, PNPLA7, PNRC2, POLD1, POLD2, POLE2, POLE3, POLQ, POLR1F, POLR3C, POMC, POMT2, POU5F1, PPDPF, PPFIBP2, PPIA, PPIAL4C, PPIAL4G, PPP1R1A, PPP1R1B, PPP1R3B, PPT1, PRAME, PRC1, PRDM13, PRDX1, PRG2, PRIM1, PRIM2, PRKAB1, PRMT5, PROM1, PRPF4, PRPS1, PRPSAP2, PRR11, PRR15L, PRR5, PRRT2, PRSS1, PSAT1, PSCA, PSD2, PSMA3, PSMA6, PSMA7, PSMB4, PSMB5, PSMB7, PSMC1, PSMC3IP, PSMC6, PSMD10, PSMD11, PSMD12, PSMD14, PSMD2, PSMD4, PSMD7, PSMG3, PSPH, PTBP3, PTDSS1, PTER, PTGES3, PTGR1, PTK7, PTPA, PTPN20, PTPRH, PTTG1, PWWP2B, PYCR2, PYGO2, R3HDM1, RAB11FIP4, RAB27A, RAB9A, RABEPK, RACGAP1, RAD1, RAD23B, RAD51, RAD51AP1, RAD51B, RAD51C, RAD54B, RAD54L, RAE1, RALGAPA2, RAMP1, RANBP1, RANGAP1, RAP1GDS1, RAPGEF3, RASSF6, RBL1, RBM34, RBM47, RBM8A, RCC2, RCCD1, RCHY1, RDH5, RECQL, RECQL4, REEP3, REEP4, RELL1, REXO4, RFC2, RFC4, RFC5, RFLNA, RFPL1, RFWD3, RFX2, RFX8, RGL3, RGS19, RHBDD2, RHEB, RHNO1, RHOF, RHOV, RILP, RIMBP3, RIMBP3C, RIPPLY3, RIT1, RMI1, RMI2, RNASEH2A, RNF103, RNF168, RNF187, RNF19A, RNF20, RNF4, ROR1, RORC, RPA1, RPA3, RPGR, RPH3AL, RPL26L1, RPL39L, RPL3L, RPP40, RPS27L, RPS4Y1, RPS6KC1, RRAS, RRM2, RTCB, RTN4R, RTRAF, RUMY1, RUMY2, RUMY4, RUNX1, RUSC1, RUVBL1, RYR1, S1PR1, S1PR5, SAC3D1, SAMD1, SAMD10, SAPCD2, SAXO4, SCD, SCGB2A1, SCNM1, SCO2, SCP2, SCT, SEC14L4, SEC24A, SECISBP2L, SELENBP1, SELENOI, SEMA3B, SEMA4G, SEPTIN3, SERAC1, SERPINA4, SERPINA5, SERTAD1, SET, SF3B4, SFXN1, SGK2, SGMS2, SGO1, SGO2, SGSM3, SH3BGRL2, SH3BP1, SH3BP2, SH3GLB2, SH3RF1, SH3TC1, SHCBP1, SHOC1, SHOX2, SHROOM3, SIDT1, SIGIRR, SIK2, SIK3, SIRAL1, SIVA1, SIX1, SKA1, SKA2, SKA3, SKP2, SLC12A2, SLC12A8, SLC14A1, SLC15A2, SLC16A13, SLC18A2, SLC1A1, SLC1A4, SLC1A5, SLC25A17, SLC25A43, SLC26A7, SLC27A3, SLC29A4, SLC2A1, SLC30A3, SLC38A6, SLC38A7, SLC3A1, SLC3A2, SLC41A2, SLC44A2, SLC44A4, SLC47A1, SLC47A2, SLC49A3, SLC4A4, SLC52A1, SLC5A12, SLC60A1, SLC71A2, SLC7A11, SLC7A5, SLC9A1, SMC2, SMC4, SMC6, SMG8, SMIM24, SMIM29, SMPDL3A, SMPDL3B, SNAP47, SNAPC1, SNAPIN, SNCB, SNED1, SNRPA1, SNRPE, SNRPG, SNTG2, SNU13, SNW1, SNX6, SNX9, SORT1, SOST, SOX8, SPAG5, SPATA18, SPATA6, SPC24, SPC25, SPINK13, SPNS2, SPP1, SPRY1, SPRY2, SPTBN1, SPTSSA, SREBF1, SRGAP2, SRL, SRP9, SRRM2, SRRM3, SRXN1, SSBP3, SST, ST6GALNAC1, ST6GALNAC3, ST8SIA2, STARD7, STAT5A, STC2, STEEP1, STK40, STMN1, STN1, STX12, STX18, STX19, STX6, STX7, SULT1C2, SUMO2, SUMO3, SUPT16H, SVIP, SWI5, SYBU, SYNJ2, SYT14, SYTL2, SYTL3, TADA2B, TAF1A, TANC2, TAPT1, TARBP1, TBC1D2, TBC1D31, TBCCD1, TBCE, TBX15, TBX4, TCF15, TCF20, TCHH, TCN1, TCOF1, TCP11, TDP1, TEAD4, TEDC2, TENT5A, TEX10, TEX29, TFAP4, TFF1, TFF2, TGM4, THOC3, THRB, TICRR, TIGD1, TIMELESS, TIMM10B, TIMM8A, TIMM9, TIMMDC1, TIPIN, TIPRL, TIRAP, TJP3, TK1, TKT, TM4SF19, TM9SF3, TMBIM1, TMC5, TMEFF1, TMEM100, TMEM107, TMEM116, TMEM129, TMEM132C, TMEM139, TMEM161B, TMEM17, TMEM175, TMEM183A, TMEM201, TMEM203, TMEM209, TMEM220, TMEM237, TMEM252, TMEM260, TMEM270, TMEM41A, TMEM60, TMEM81, TMEM9, TMPRSS2, TMTC2, TMTC3, TMX1, TNFRSF10D, TNFRSF18, TNFSF13, TNNC1, TNS4, TNXB, TOB2, TOMM22, TOP1MT, TOP2A, TOPBP1, TOR3A, TOX3, TP63, TPCN1, TPI1, TPX2, TRAIP, TRHDE, TRIB1, TRIM37, TRIM59, TRIM65, TRIM8, TRMT1L, TRMT5, TRMT61B, TRNP1, TROAP, TRPM1, TRUB2, TSEN15, TSPAN1, TSPAN12, TSPAN3, TSPAN33, TSPAN8, TSPYL1, TTC39A, TTC5, TUBGCP5, TUFT1, TUG1, TXN, TYMS, UAP1L1, UBE2A, UBE2C, UBE2J1, UBE2S, UBE2T, UBE4A, UBXN10, UBXN2A, UCN2, UFD1, UGT1A3, UGT1A4, UGT1A5, UGT1A6, UGT1A7, UGT1A9, UGT2A1, UGT2B15, UHRF1, ULBP1, ULBP2, UMODL1, UNC119, UNG, USB1, USP14, USP39, USP47, USP5, USP53, USP54, USP9Y, UTY, UVSSA, VANGL2, VAX1, VBP1, VILL, VMA21, VPS11, VPS37B, VPS72, VSIG1, VSIG2, WBP1L, WDHD1, WDR1, WDR12, WDR13, WDR37, WDR4, WDR5, WDR53, WDR54, WDR62, WDR72, WDR76, WDR89, WNT3, WNT3A, WNT5A, WNT7B, WSCD1, WT1, XKR8, XPNPEP3, XPO1, XPOT, XPR1, XRCC2, XRCC3, XRCC6, XXYLT1, YEATS2, YTHDC2, YWHAG, YY1, ZBED3, ZBTB16, ZBTB7A, ZC3H8, ZDHHC12, ZDHHC18, ZDHHC8, ZFAND2B, ZFP36L2, ZFP64, ZFP92, ZFY, ZFYVE27, ZG16B, ZMYND19, ZNF114, ZNF234, ZNF266, ZNF280C, ZNF319, ZNF33A, ZNF367, ZNF410, ZNF432, ZNF488, ZNF493, ZNF506, ZNF558, ZNF639, ZNF721, ZNF746, ZNF776, ZP3, ZWILCH
